Paper: PMC9913334
Gene lists read by software from the paper's tables and supplementary files (Rummagene). Names were converted to human gene symbols, whatever the organism studied; row order is not kept.

Column: cancers-15-00849.nxml--Channel_Type
Caption: are selectively upregulated in different cancer types, with roles beyond simple passive water conduits (**Table 1**)  Proposed roles for aquaporins and aquaglyceroporins in elevating invasion and metastasis in different types of cancers, with cited references in bracketsAQP1AQP2AQP3AQP4AQP5AQP7AQP8AQP9AQP10
Genes (9): AQP1 AQP10 AQP2 AQP3 AQP4 AQP5 AQP7 AQP8 AQP9
